Paper: PMC11540305
Source: Rummagene, which extracts columns of genes from supplementary tables. Genes are given as human symbols even where the study used another organism, and not in the table's order.

Column: elife-89582-supp1.docx-0-Human
Genes (20): ATM, ATR, AURKA, CHEK1, DYRK1A, DYRK2, GRK5, HASPIN, MAP2K3, MAPK3, MAPKAPK3, MYLK, PAK4, PASK, PDK1, PRKCD, PRKCI, PRKG1, RAF1, SIK2
